Paper: PMC6836043
Source: Rummagene, which extracts columns of genes from supplementary tables. Genes are given as human symbols even where the study used another organism, and not in the table's order.

Column: nutrients-11-02537.nxml--Abbreviation
Caption: peptide sequences released by in silico hydrolysis were listed and analyzed by bioinformatics tools (**Table 4**)  DPP-IV inhibitory and stimulating the absorption of glucose bioactive peptide sequences released from the pork meat protein sequences after in silico digestion by pepsin, trypsin, and chymotrypsin. aDPP-IV InhibitoryACTSMYH2TPM3TNNC2TNNT3TNNT1TTNNEBMBCKMT1CKMGAPDHLDHAPGK1PYGMALDOA
Genes (7): MYH2, TNNT1, NEB, TTN, TNNC2, TPM3, TNNT3

Column: nutrients-11-02537.nxml--Abbreviation_1
Genes (7): PYGM, MB, CKM, ALDOA, PGK1, LDHA, GAPDH

Column: nutrients-11-02537.nxml--Protein
Genes (13): TNNT3, PGK1, MB, TNNC2, LDHA, TNNT1, NEB, MYH2, TPM3, TTN, CKM, GAPDH, PYGM
